Source: Rummagene, which extracts columns of genes from supplementary tables. Genes are given as human symbols even where the study used another organism, and not in the table's order.

Genes (7): AR, BMPR1A, CDH1, EPAS1, ERCC4, MSH3, SETD2
Column: 12883_2022_Article_2920.nxml--Gene
Caption: course, femur MR and pathological detection of biopsy tissue demonstrated a secondary osteosarcoma (Fig. **1**)  List of 8 germline gene variation sites identified in the glioblastomaEPAS1SETD2MSH3BMPR1AERCC4CDH1AR

Paper: PMC9587562
